Source: Rummagene, which extracts columns of genes from supplementary tables. Genes are given as human symbols even where the study used another organism, and not in the table's order.

Genes (10): ACCSL, ADAMTSL5, CAND1, CHST4, MAMDC4, OPRL1, PAWR, SLC16A12, TMC6, TNFRSF6B
Column: mmr-14-05-4622.nxml--Gene_symbol
Caption: with PCDHGA3 were selected from the gene expression data of nodal FL and RLH (**Table II**)  Top 10 genes correlated with PCDHGA3OPRL1TNFRSF6BADAMTSL5ACCSLCHST4TMC6SLC16A12MAMDC4PAWRCAND1

Paper: PMC5102029
